Paper: PMC3819807
Gene lists read by software from the paper's tables and supplementary files (Rummagene). Names were converted to human gene symbols, whatever the organism studied; row order is not kept.

Column: v1.xml-Table_4-GENE
Genes (6): FIG4, CMTM8, HIPK1, WDR88, PSMF1, CPNE8

Column: v1.xml-Table_5-Unnamed_1
Genes (7): AGPAT1, NOTCH4, RNF5, PSMF1, AGER, FIG4, ASTN2
